Paper: PMC4855028
Gene lists read by software from the paper's tables and supplementary files (Rummagene). Names were converted to human gene symbols, whatever the organism studied; row order is not kept.

Column: ECAM2016-8239817.nxml--Gene_name
Caption: for the 4951 genes of Loop 1 (the training set), 192 genes were identified (**Table 1**)  The 192 biomarker genes identified using an F test with null hypothesis H 0: (λ1^+λ3^+λ5^+λ7^+λ9^+λ11^)-(λ2^+λ4^+λ6^+λ8^+λ10^+λ12^)=0, at a Bonferroni-adjusted significance level of 0.05/4951AGFG1ATP6AP2C12orf24CBARA1CD40CDC42CPDEFA3DUSP6EXOSC9FMODGCAGNLYH3F3BHIST1H2BJHLA-DRB1Hs.586682Hs.88605ID2IL32LCP1LYRM1MLH3MYL6NUDT16PDE4BPOLR1CPPP1R7PSMC6RHOQRPS24S1PR5SH2B3SPTY2D1TARPTPCN1VPS13DUnknown∗
Genes (36): ABHD3, ADGRG1, AKAP9, ATP6V0B, CCL18, CD44, CDC42SE2, CREM, DCAF8, DEFA4, EEF2, FOLR3, GIMAP1, H2AC18, HERPUD1, HLA-G, HSP90B1, IFIT1, KDM5C, LNP1, MAPK13, MNDA, NUP93, PCED1B, PEA15, POLR2D, PPP2R2A, RAB4A, RHNO1, RNF40, RPS27, SEC22B, SH3D19, SRGN, THBS1, TRA

Column: ECAM2016-8239817.nxml--Unnamed_1
Genes (35): ABI2, ABRAXAS2, ARG1, BLZF1, CCL5, CD83, CLDN1, CST7, DENND2D, EIF3E, FOS, GLRX, GSTA2, H2AC6, HLA-A, HSPA1A, IL10RA, KIF3C, MBP, MRPL3, ORM1, PF4, PLAAT4, POU2F2, PPRC1, RNPEP, RPS4X, SELL, SHCBP1, SLC9B2, STX8, TIMP1, TRAPPC1, WIZ, ZNF286A

Column: ECAM2016-8239817.nxml--Unnamed_2
Genes (34): ACSM2B, ARID5A, BPGM, CD1D, CD8A, COMT, CXCL9, DGCR6L, EIF3I, FCER1A, FOSB, GNG11, GTF2E1, H2BC5, HLA-DMA, HTATIP2, IL15RA, ILRUN, KLF10, MCM3AP, MRPL49, NPY, PACS1, PLAUR, PPBP, PPT1, RGS18, RPL41, RPS4Y1, SERPINE2, SYTL2, TMEM176A, TRMT11, XPNPEP1

Column: ECAM2016-8239817.nxml--Unnamed_3
Genes (34): ACTB, ATP1B3, CAPN1, CD24, CD93, COX10, DEFA1, DLG2, EPAS1, FLNB, FYN, GNG2, GZMA, HLA-DQB1, IL1B, KLF6, LTB, MEST, MTMR6, NUCB1, PCDH8, PNLIPRP2, PPP1R12B, PRL, RGS2, RPS11, RUNX3, SDHAF2, SOD2, SRSF1, TADA3, TIPE2, VIM, YARS1

Column: ECAM2016-8239817.nxml--Unnamed_4
Genes (35): AGFG1, ATP6AP2, CD40, CDC42, CP, DEFA3, DUSP6, EXOSC9, FAM216A, FMOD, GCA, GNLY, H2BC11, H3-3B, HLA-DRB1, ID2, IL32, LCP1, LYRM1, MICU1, MLH3, MYL6, NUDT16, PDE4B, POLR1C, PPP1R7, PSMC6, RHOQ, RPS24, S1PR5, SH2B3, SPTY2D1, TARP, TPCN1, VPS13D
